Paper: PMC7416667
Source: Rummagene, which extracts columns of genes from supplementary tables. Genes are given as human symbols even where the study used another organism, and not in the table's order.

Column: DAD2-12-e12078-s015.xlsx-caide2_meta_analysed_sig-Gene_Symbol
Caption: Supplementary Information  Click here for additional data file
Genes (24): SNX19 PHGDH CAMK1D CPT1A APOE LMNA TNIP1 CLDN5 CYP7B1 MYLIP PFKFB2 AHNAK SLC7A11 MYOM1 SLC43A1 APOC1 RNF145 BIRC3 LYN PXN SREBF1 SLC1A5 TXNIP VPS25

Column: DAD2-12-e12078-s011.xlsx-CAIDE1_meta-EWAS_etc-Gene_Symbol
Caption: Supplementary Information  Click here for additional data file
Genes (109): CAMK2G MYO1E CPT1A ANGPT4 PXMP4 IGF1R FBN1 EHBP1 UVRAG TMEM229B VMP1 CTTNBP2NL ARID1B LYN ATP6V0E1 CLDN5 RHBDF2 DZIP1L PFKFB2 CYP7B1 FAM117A GET4 PTPN1 CHLSN MIDEAS PXN MYO5C FBXW11 SMAD3 NFIA GTF2H1 TXNIP TMPRSS3 NOD2 CAMK1D SH3PXD2B SKI SPOPL SAMD12 MYLIP IL5RA ZNRF1 ANAPC16 C1orf21 HSD17B12 PTDSS1 PRR5L BMP6 RNF145 IWS1 SCMH1 MBNL2 CRLS1 AHNAK TREM2 PHGDH TSLP EIF5A2 JARID2 IL34 MLLT3 IGFBP6 MORC1 MSI2 UFM1 DPF1 BIRC3 LGALS3BP LMNA RXRA RALGDS TGFA CD247 ICA1 SREBF1 TOP6BL SEPTIN9 UGGT1 TNIK MCAM PIK3IP1 F13A1 FAM43A BABAM2 ZC3H12D VPS25 POR SLC43A1 PIGU SMG6 TRAF3IP3 TNIP1 ANKRD11 CHST11 TNR PTGER2 PYCR1 FOXP1 NR5A1 SNX19 SOCS3 METTL8 RNF216 SLC1A5 MYOM1 TNIP2 SLC7A11 NUP214 SH2B2
